Gene lists read by software from the paper's tables and supplementary files (Rummagene). Names were converted to human gene symbols, whatever the organism studied; row order is not kept.

Genes (8): NOTCH1 FAT2 KMT2C CREBBP TP53 NSD1 TGFBR2 AJUBA
Column: CAM4-11-3960-s001.xlsx-Table_S1-Table_S1_Taget_genes_in_SCC_panel
Caption: are frequently mutated in HNSCC, esophageal squamous cell carcinoma, and lung squamous cell carcinoma (**Table S1**)  Table S1‐S4  Click here for additional data file

Genes (8): KMT2D CCND1 TP63 NOTCH2 CDKN2A PIK3CA FBXW7 EP300
Column: CAM4-11-3960-s001.xlsx-Table_S1-Unnamed_1
Caption: are frequently mutated in HNSCC, esophageal squamous cell carcinoma, and lung squamous cell carcinoma (**Table S1**)  Table S1‐S4  Click here for additional data file

Genes (8): KDM6A NOTCH3 YAP1 SOX2 CASP8 FGFR1 PTEN EGFR
Column: CAM4-11-3960-s001.xlsx-Table_S1-Unnamed_2
Caption: are frequently mutated in HNSCC, esophageal squamous cell carcinoma, and lung squamous cell carcinoma (**Table S1**)  Table S1‐S4  Click here for additional data file

Genes (7): KEAP1 RB1 ZNF750 HRAS NFE2L2 FAT1 TET2
Column: CAM4-11-3960-s001.xlsx-Table_S1-Unnamed_3
Caption: are frequently mutated in HNSCC, esophageal squamous cell carcinoma, and lung squamous cell carcinoma (**Table S1**)  Table S1‐S4  Click here for additional data file

Genes (8): TP53 FAT1 KMT2D NOTCH3 CDKN2A CREBBP FBXW8 PIK3CA
Column: CAM4-11-3960-s001.xlsx-Table_S3-Unnamed_2
Caption: are frequently mutated in HNSCC, esophageal squamous cell carcinoma, and lung squamous cell carcinoma (**Table S1**)  Table S1‐S4  Click here for additional data file

Paper: PMC9636504
